Source: Rummagene, which extracts columns of genes from supplementary tables. Genes are given as human symbols even where the study used another organism, and not in the table's order.

Genes (11): CREB1, TP53, IL4, TNF, IRF6, PRRT2, IL6, STAT3, FGF2, EGFR, IGF1
Column: v1.xml-Table_2-Name

Paper: PMC8324331
